Paper: PMC12557572
Source: Rummagene, which extracts columns of genes from supplementary tables. Genes are given as human symbols even where the study used another organism, and not in the table's order.

Column: mmc1.pdf-1-CDK10_6_BTG1
Genes (12): COL5A2, AEBP1, PTPRC, DCN, COL1A2, B2M, SRGN, IL32, COL3A1, CD52, SFRP2, COL1A1

Column: mmc1.pdf-1-PDSS2_PKM
Genes (13): ATG5, ZBTB18, PLAT, EPHX1, GJA1, CKB, TUBB, AKR7A3, DCPH1, KCNE4, SLPI, SEC14L2, AMFR
